Paper: PMC11342089
Source: Rummagene, which extracts columns of genes from supplementary tables. Genes are given as human symbols even where the study used another organism, and not in the table's order.

Column: mmc1.pdf-1-Gene_Symbol; mmc2.pdf-8-Gene_Symbol
Genes (11): BMP10, BMP2, BMP4, BMP7, GATA4, MEF2C, NKX2-5, WNT11, WNT3A, WNT8A, WNT8B

Column: mmc1.pdf-3-Gene_Symbol; mmc1.pdf-4-Gene_Symbol; mmc2.pdf-10-Gene_Symbol; mmc2.pdf-11-Gene_Symbol
Genes (83): ACTC1, AFP, BRIX1, CD34, CD9, CDH5, COL1A1, COL2A1, CRABP2, CRIPTO, CTNNB1, DDX4, DES, DNMT3B, EEF1A1, FGF4, FGF5, FLT1, FN1, FOXA2, FOXD3, GABRB3, GAL, GATA4, GATA6, GBX2, GCG, GDF3, GFAP, GRB7, HBZ, IAPP, IFITM1, IFITM2, IGF2BP2, IL6ST, INS, ISL1, KIT, LAMA1, LAMB1, LAMC1, LEFTY1, LEFTY2, LIFR, LIN28A, MNX1, MYF5, MYOD1, NANOG, NES, NEUROD1, NODAL, NOG, NR5A2, NR6A1, OLIG2, PAX4, PAX6, PDX1, PECAM1, PODXL, POU5F1, PTEN, PTF1A, RAF1, REST, RUNX2, SEMA3A, SERPINA1, SFRP2, SOX17, SOX2, SYCP3, SYP, TAT, TBXT, TERT, TFCP2L1, TH, UTF1, WT1, ZFP42
